Paper: PMC11834471
Gene lists read by software from the paper's tables and supplementary files (Rummagene). Names were converted to human gene symbols, whatever the organism studied; row order is not kept.

Column: msystems.01471-24-s0003.xlsx-Infected_vs_Healthy-Feature; msystems.01471-24-s0003.xlsx-Faecalis_vs_Faecium-Feature; msystems.01471-24-s0003.xlsx-Mortality_vs_Survival-Feature
Genes (483): A1BG, A2M, ACAT2, ACTB, ACTBL2, ACTG1, ACTN1, ACTR3, ACY1, ADA2, ADAMTS1, ADAMTS13, ADAMTSL4, ADARB1, ADH1B, ADH4, ADIPOQ, AFM, AGA, AGT, AHSG, ALAD, ALCAM, ALDH1A1, ALDH9A1, ALDOB, AMBP, AMDHD1, AMY2A, ANG, ANK1, ANPEP, APCS, APMAP, APOA1, APOA2, APOA4, APOA5, APOB, APOC1, APOC2, APOC3, APOC4, APOD, APOE, APOF, APOH, APOL1, APOM, ARHGDIB, ASL, ASS1, ATRN, AZGP1, AZU1, B2M, B4GALT1, BASP1, BCHE, BHMT, BLVRB, BTD, C1QA, C1QB, C1QC, C1R, C1RL, C1S, C1orf56, C2, C3, C4A, C4BPA, C4BPB, C4B_2, C5, C6, C7, C8A, C8B, C8G, C9, CA1, CA2, CA3, CACNA1E, CALR, CAMP, CAP1, CAPZA2, CAT, CAVIN2, CCL14, CCL18, CD109, CD14, CD163, CD44, CD55, CD59, CD5L, CD93, CD99, CDH1, CDH13, CDH2, CDH5, CDHR2, CES1, CETP, CFB, CFD, CFH, CFHR1, CFHR2, CFHR3, CFHR4, CFHR5, CFI, CFL1, CFP, CHGA, CHI3L1, CHL1, CLEC3B, CLIC1, CLU, CNDP1, COL18A1, COL6A1, COL6A3, COLEC11, COMP, CORO1A, COTL1, CP, CPB2, CPN1, CPN2, CPS1, CRISP3, CRP, CRTAC1, CST3, CST6, CSTB, CTBS, CTSB, CTSD, CTSG, CYB5A, DAG1, DBH, DCXR, DDT, DPEP2, DPP4, DSG2, DSTN, ECM1, EFEMP1, ELANE, ENO1, ENPP2, F10, F11, F12, F13A1, F13B, F2, F5, F7, F8, F9, FABP1, FAH, FBLN1, FBLN2, FBLN5, FCGBP, FCGR2A, FCGR3A, FCN1, FCN2, FCN3, FERMT3, FETUB, FGA, FGB, FGG, FGL1, FLNA, FN1, FTCD, FTH1, FTL, FUCA1, GAPDH, GC, GGH, GNPTG, GOLM1, GOT1, GP1BA, GP1BB, GP5, GPI, GPLD1, GPT, GPX3, GRN, GSN, GSR, GSTO1, GSTP1, GYPA, H4C16, H6PD, HABP2, HAMP, HBA2, HBB, HBD, HEG1, HGFAC, HLA-A, HP, HPD, HPR, HPX, HRG, HSP90AA1, HSP90B1, HSPA1L, HSPA5, HSPA8, HSPG2, HTRA1, HYOU1, ICAM1, ICAM2, IDH1, IGF1, IGF2, IGF2R, IGFALS, IGFBP1, IGFBP2, IGFBP3, IGFBP4, IGFBP6, IGFBP7, IGLL1, IGLL5, IL1RAP, IL33R, INHBC, INHBE, ITGA2B, ITGB1, ITGB3, ITIH1, ITIH2, ITIH3, ITIH4, JCHAIN, KLKB1, KNG1, KRT1, KRT10, KRT2, KRT9, LAMB1, LAMP1, LAP3, LBP, LCAT, LCN2, LCP1, LDHA, LDHB, LEAP2, LEP, LGALS3BP, LGALSL, LILRA2, LILRA3, LIMS1, LOC102723407, LOC102724971, LPA, LPL, LRG1, LRP1, LTA4H, LTF, LUM, LYVE1, LYZ, MAN1A1, MAN2A1, MASP1, MASP2, MB, MBL2, MBP, MCAM, MDH1, MGP, MINPP1, MMP2, MMP9, MMRN1, MPO, MRC1, MSN, MST1, MTHFD1, MTPN, MYH9, MYL6, MYL9, NCAM1, NDST1, NID1, NRP1, OAF, OLFM1, ORM1, ORM2, PARK7, PARVB, PCK2, PCOLCE, PCSK9, PCYOX1, PDIA3, PDIA6, PDLIM1, PEBP4, PEPD, PF4, PF4V1, PFN1, PGD, PGK1, PGLYRP2, PI16, PIGR, PKM, PLEK, PLG, PLTP, PLXDC2, PNPLA8, PODXL, PON1, PON3, PPBP, PPIA, PPIB, PPP1R12B, PRAP1, PRDX1, PRDX2, PRDX6, PRG2, PRG4, PROC, PROCR, PROS1, PROZ, PRSS2, PRTN3, PSMA1, PSMA4, PSMB1, PSMB3, PSMC2, PTGDS, PTPRG, PTPRJ, PTX3, PVR, PYGL, PZP, QSOX1, RAB10, RAN, RARRES2, RBP4, RETN, RNASE1, RNASE2, RNASE4, RSU1, S100A12, S100A4, S100A8, S100A9, SAA1, SAA2, SAA4, SBSN, SELENBP1, SELENOP, SELL, SELP, SERPINA1, SERPINA10, SERPINA11, SERPINA3, SERPINA4, SERPINA5, SERPINA6, SERPINA7, SERPINB1, SERPINC1, SERPIND1, SERPINF1, SERPINF2, SERPING1, SFTPB, SH3BGRL3, SHBG, SIGLEC14, SLC4A1, SLC4A9, SOD1, SOD2, SOD3, SORD, SOWAHC, SPARC, SPARCL1, SPINK1, SPP1, SPP2, SPTA1, SPTB, SSC5D, STOM, SVEP1, TAGLN2, TALDO1, TF, TFRC, TGFBI, TGOLN2, THBS1, THBS4, TIMP1, TKT, TLN1, TMSB4X, TNC, TNFRSF1B, TNXB, TPI1, TPM3, TPM4, TTC28, TTLL4, TTR, TUBA4A, TUBB1, TXN, TXNDC5, UBA1, UGP2, VASN, VCAM1, VCL, VNN1, VSIG4, VTN, VWF, WARS1, WDR1, YWHAE, YWHAG, YWHAZ, ZYX
